Paper: PMC11177628
Source: Rummagene, which extracts columns of genes from supplementary tables. Genes are given as human symbols even where the study used another organism, and not in the table's order.

Column: v319.xml-Table_1-Gene
Genes (5): TLR4 GASK1B VCAN DNAJB6 CD36
